Gene lists read by software from the paper's tables and supplementary files (Rummagene). Names were converted to human gene symbols, whatever the organism studied; row order is not kept.

Genes (49): ABLIM1, ADGRD2, AKR1D1, AXL, BMP5, CLCA2, CPB1, CXCL13, CYP24A1, DIO2, EREG, FGFR3, GPLD1, GRIA2, GYG2, HEY1, HMGCS2, HPGD, HSP90AB1, KCTD7, LANCL1, LYST, MAP4K5, MINDY3, MSMB, MYBPC1, NAIP, NEDD4L, NPY2R, PDZK1, PEX11B, PNMA8A, PSMB1, RAB28, RAB3GAP1, SERINC3, SLC26A3, SPRY1, STC1, STK32B, TBC1D8B, TFPI2, TNFSF11, TRIB2, TRIM37, TSPAN8, TTLL5, UGT2B28, ZKSCAN7
Column: v1.xml-Table_2-Gene

Genes (52): ABAT, ADAM12, ADRA2A, AHNAK, ALOX15B, BLCAP, BUB3, CCDC47, CEP68, COIL, CPD, CTSO, ERBB4, ERMAP, ESR1, FRY, FYCO1, GATA3, GFRA1, GNB1, GOLGA8B, GPRC5B, IL20RA, ISG20L2, ITPR1, KLF7, LONP2, MCCC2, MME, MTUS1, NSF, PI15, PIP4K2A, POGK, PTPRZ1, RAB3GAP2, RYBP, SAV1, SERHL2, SHQ1, SIDT1, SRSF1, SRSF10, STC2, TCF7L2, TCP1, TRIM36, TTC19, XRCC5, YTHDF1, ZBTB44, ZFC3H1
Column: v1.xml-Table_2-Gene_1

Genes (49): ADCY1, AIF1, APOC1, ATP5F1E, ATP9A, BCL3, C1QA, C4BPA, CCL3, CCL8, CD24, CD74, CIITA, CITED2, CRABP2, CUL4B, CX3CL1, CXCL14, FABP4, FABP7, FKBP11, FOSL2, GBP1, GMFG, H2AX, ID2, IFITM1, JUNB, LIF, LSR, LTB, LTF, PDZK1IP1, RPL13, RPL28, RPL36, S100A11, SNRPD2, SPP1, STAB1, STAG2, TFEB, TM9SF2, TNFAIP2, TOP2A, TRAF3IP3, WAC, YWHAZ, ZNF451
Column: v1.xml-Table_2-Gene_2

Genes (35): ANPEP, CCL19, CCL2, CCL5, CD14, CD52, COL6A1, CSN2, CX3CL1, DEFB1, G0S2, GSTA1, HSPG2, IGL, KRT23, LYZ, MAF, MUC7, PI3, PLTP, PSPH, PTGDS, RARRES1, RPS26, S100A11, S100A4, S100A6, S100A8, S100A9, SAT1, SH3BGRL3, TGFB2, THBS1, UBD, VGLL1
Column: v1.xml-Table_2-Gene_3

Paper: PMC3059257
